Gene lists read by software from the paper's tables and supplementary files (Rummagene). Names were converted to human gene symbols, whatever the organism studied; row order is not kept.

Genes (11): DHX9 PIF1 DNA2 BRIP1 RTEL1 WRN ERCC2 BLM RECQL5 DDX5 DDX11
Column: EMS156767.nxml--Helicase
Caption: structure-containing gap resolved? The most straightforward mechanism would be structure resolution by specialized helicases (**Table 1**)  Summary of helicases shown biochemically to be involved in the resolution of non-B-form DNAPIF1DNA2FANCJDDX11RTEL1XPDWRNBLMRECQ1RECQ5DHX9RHAU/DHX36DDX5

Paper: PMC7613824
